Source: Rummagene, which extracts columns of genes from supplementary tables. Genes are given as human symbols even where the study used another organism, and not in the table's order.

Genes (11): CCL20, CXCL1, CXCL12, CXCL5, CXCL6, ICAM1, IL6, LTA, NFKBIB, NGF, RELA
Column: main.nxml--Gene_name
Caption: washed extensively, de-cross-linked, and subjected to RT-PCR. Primers for PCR amplification are listed in **Table 1**  The sequence of PCR primers used in this studyTNFαCXCL1NFKBIBRELAIL6ICAM1CXCL12CXCL5NGFCXCL6LTACCL20

Paper: PMC6019822
